Paper: PMC11749103
Gene lists read by software from the paper's tables and supplementary files (Rummagene). Names were converted to human gene symbols, whatever the organism studied; row order is not kept.

Column: 12888_2025_6497_MOESM1_ESM.docx-0-Large-scale_Network
Genes (5): ERMAP, SLC40A1, SYNM, TNIP1, VTN
